Paper: PMC7168001
Gene lists read by software from the paper's tables and supplementary files (Rummagene). Names were converted to human gene symbols, whatever the organism studied; row order is not kept.

Column: biomedicines-08-00024.nxml--Gene_Symbol
Genes (7): IL6 ARG1 IL10 TNF MRC1 PTGS2 ACTB
